Paper: PMC5112600
Source: Rummagene, which extracts columns of genes from supplementary tables. Genes are given as human symbols even where the study used another organism, and not in the table's order.

Column: or-36-06-3181.nxml--Primer_sequences
Caption: was obtained from G33 cDNA by PCR amplification using FLNBv4 cloning primers described in **Table II**  Primer sequences designed for cloning and real-time PCR amplificationLNBv4cloningFLNBv4GAPDHFLNBv2RANKLOPGRUNX2OCN
Genes (5): GAPDH, RUNX2, TNFSF11, TNFRSF11B, BGLAP
